Paper: PMC9355597 (part 3 of 4)
Source: Rummagene, which extracts columns of genes from supplementary tables. Genes are given as human symbols even where the study used another organism, and not in the table's order.

Column: DataSheet_2.csv--3q12_1
Genes (20): ABI3BP, ADGRG7, CEP97, CMSS1, COL8A1, FILIP1L, IMPG2, LNP1, NFKBIZ, NIT2, NXPE3, PCNP, RPL24, SENP7, TBC1D23, TFG, TMEM45A, TOMM70, TRMT10C, ZBTB11

Column: DataSheet_2.csv--4q32_3
Genes (140): AADAT, ACSL1, ADAM29, AGA, ANKRD37, ANXA10, APELA, ARFIP1, ARHGAP10, ASB5, ASIC5, C4orf46, CASP3, CBR4, CCDC110, CDKN2AIP, CENPU, CEP44, CFAP96, CFAP97, CLCN3, CLDN22, CLDN24, CPE, CTSO, CYP4V2, DCHS2, DCLK2, DCTD, DDX60, DDX60L, DUX4, EDNRA, ENPP6, ETFDH, F11, FAM149A, FAT1, FBXO8, FBXW7, FGA, FGB, FGG, FHDC1, FHIP1A, FNIP2, FRG1, FRG2, FSTL5, GALNT7, GALNTL6, GASK1B, GATB, GK3, GLRA3, GLRB, GPM6A, GRIA2, GUCY1A1, GUCY1B1, HAND2, HELT, HMGB2, HPF1, HPGD, ING2, IRF2, KLHL2, KLKB1, LRAT, LRBA, LRP2BP, MAB21L2, MAP9, MFAP3L, MND1, MSMO1, MTNR1A, NAF1, NEIL3, NEK1, NPY1R, NPY2R, NPY5R, NR3C2, PALLD, PDGFC, PDLIM3, PLRG1, POU4F2, PPID, PRIMPOL, PRMT9, PRSS48, RAPGEF2, RBM46, RNF175, RPS3A, RWDD4, RXFP1, SAP30, SCRG1, SFRP2, SH3D19, SH3RF1, SLC10A7, SLC25A4, SMIM31, SNX25, SORBS2, SPATA4, SPCS3, SPMIP2, SPOCK3, STOX2, TDO2, TENM3, TIGD4, TKTL2, TLL1, TLR2, TLR3, TMA16, TMEM131L, TMEM144, TMEM154, TMEM184C, TMEM192, TRAPPC11, TRIM2, TRIM60, TRIM61, TRIML1, TRIML2, TTC29, UFSP2, VEGFC, WDR17, WWC2, ZFP42

Column: DataSheet_2.csv--13q12_13
Genes (193): AKAP11, ALG11, ALG5, ALOX5AP, AMER2, ARL11, ATP12A, ATP7B, ATP8A2, B3GLCT, BRCA2, C13orf42, C1QTNF9, C1QTNF9B, CAB39L, CBY2, CCDC122, CCDC169, CCDC169-SOHLH2, CCDC70, CCNA1, CDADC1, CDK8, CDX2, CKAP2, CNMD, COG3, COG6, CPAP, CPB2, CRYL1, CSNK1A1L, CYSLTR2, DCLK1, DGKH, DHRS12, DLEU7, DNAJC15, EBPL, EEF1AKMT1, ELF1, ENOX1, EPSTI1, ERICH6B, ESD, EXOSC8, FAM124A, FAM216B, FGF9, FLT1, FLT3, FNDC3A, FOXO1, FREM2, FRY, GJA3, GJB2, GJB6, GPALPP1, GPR12, GSX1, GTF2F2, GTF3A, HMGB1, HNRNPA1L2, HSPH1, HTR2A, IFT88, IL17D, INTS6, ITM2B, KATNAL1, KBTBD6, KBTBD7, KCNRG, KCTD4, KL, KPNA3, LACC1, LATS2, LCP1, LHFPL6, LNX2, LPAR6, LRCH1, LRRC63, MAB21L1, MED4, MEDAG, MICU2, MIPEP, MLNR, MPHOSPH8, MRPL57, MRPS31, MTIF3, MTMR6, MTRF1, MTUS2, N4BP2L1, N4BP2L2, NAA16, NBEA, NEK3, NEK5, NHLRC3, NUDT15, NUFIP1, NUP58, OLFM4, PABPC3, PAN3, PARP4, PCDH8, PDS5B, PDX1, PHF11, POLR1D, POMP, POSTN, PROSER1, PRR20A, PRR20B, PRR20C, PRR20D, PSPC1, RASL11A, RB1, RCBTB1, RCBTB2, RFC3, RFXAP, RGCC, RNASEH2B, RNF17, RNF6, RPL21, RUBCNL, RXFP2, SACS, SAP18, SERP2, SERPINE3, SERTM1, SETDB2, SETDB2-PHF11, SGCG, SHISA2, SIAH3, SKA3, SLC25A15, SLC25A30, SLC46A3, SLC7A1, SMAD9, SMIM2, SOHLH2, SPART, SPATA13, SPRYD7, STARD13, STOML3, SUCLA2, SUGT1, SUPT20H, TEX26, THSD1, TMEM272, TNFRSF19, TNFSF11, TPT1, TPTE2, TRIM13, TRPC4, TSC22D1, TUBA3C, UBL3, UFM1, URAD, USP12, USPL1, UTP14C, VPS36, VWA8, WASF3, WBP4, WDFY2, XPO4, ZAR1L, ZC3H13, ZDHHC20, ZMYM2, ZMYM5

Column: DataSheet_2.csv--5q11_2
Genes (154): ACOT12, ACTBL2, ADAMTS6, AGGF1, AK6, ANKDD1B, ANKRA2, ANKRD31, ANKRD34B, ANKRD55, AP3B1, ARHGEF28, ARL15, ARSB, ATG10, BDP1, BHMT, BHMT2, BTF3, CARTPT, CCDC125, CCNB1, CCNO, CD180, CDC20B, CDK7, CENPH, CENPK, CERT1, CKMT2, CMYA5, CRHBP, CWC27, DDX4, DEPDC1B, DHFR, DHX29, DIMT1, DMGDH, EDIL3, ELOVL7, ENC1, ERBIN, ERCC8, ESM1, F2R, F2RL1, F2RL2, FAM151B, FAM169A, FCHO2, FOXD1, FST, GAPT, GCNT4, GFM2, GPBP1, GPX8, GTF2H2, GTF2H2C, GTF2H2C_2, GZMA, GZMK, HAPLN1, HEXB, HMGCR, HOMER1, HSPB3, HTR1A, IL31RA, IL6ST, IPO11, IQGAP2, ISL1, ITGA1, ITGA2, JMY, KGD4, KIF2A, LHFPL2, LRRC70, MAP1B, MAP3K1, MARVELD2, MAST4, MCCC2, MCIDAS, MIER3, MOCS2, MRPS27, MSH3, MTREX, MTX3, NAIP, NDUFAF2, NDUFS4, NLN, NSA2, OCLN, OTP, PDE4D, PDE8B, PELO, PIK3R1, PLK2, PLPP1, POC5, POLK, PPWD1, PTCD2, RAB3C, RAD17, RASGRF2, RGS7BP, RNF180, RPS23, S100Z, SCAMP1, SERF1A, SERF1B, SERINC5, SETD9, SGTB, SHISAL2B, SLC30A5, SLC38A9, SMIM15, SMN1, SMN2, SNX18, SPZ1, SREK1, SREK1IP1, SSBP2, SV2C, TAF9, TBCA, TENT2, THBS4, TMEM167A, TMEM171, TMEM174, TNPO1, TRAPPC13, TRIM23, UTP15, VCAN, WDR41, XRCC4, ZBED3, ZCCHC9, ZFYVE16, ZNF366, ZSWIM6

Column: DataSheet_2.csv--4q31_23
Genes (179): AADAT, ABCE1, ACSL1, ADAM29, AGA, ANAPC10, ANKRD37, ANXA10, APELA, ARFIP1, ARHGAP10, ASB5, ASIC5, C4orf46, C4orf51, CASP3, CBR4, CCDC110, CDKN2AIP, CENPU, CEP44, CFAP96, CFAP97, CLCN3, CLDN22, CLDN24, CLGN, CPE, CTSO, CYP4V2, DCHS2, DCLK2, DCTD, DDX60, DDX60L, DUX4, EDNRA, ELF2, ELMOD2, ENPP6, ETFDH, F11, FAM149A, FAT1, FBXO8, FBXW7, FGA, FGB, FGG, FHDC1, FHIP1A, FNIP2, FREM3, FRG1, FRG2, FSTL5, GAB1, GALNT7, GALNTL6, GASK1B, GATB, GK3, GLRA3, GLRB, GPM6A, GRIA2, GUCY1A1, GUCY1B1, GYPA, GYPB, GYPE, HAND2, HELT, HHIP, HMGB2, HPF1, HPGD, IL15, ING2, INPP4B, IRF2, KLHL2, KLKB1, LRAT, LRBA, LRP2BP, LSM6, MAB21L2, MAML3, MAP9, MFAP3L, MGARP, MGAT4D, MGST2, MMAA, MND1, MSMO1, MTNR1A, NAA15, NAF1, NDUFC1, NEIL3, NEK1, NOAZFP, NOCT, NPY1R, NPY2R, NPY5R, NR3C2, OTUD4, PABPC4L, PALLD, PCDH10, PCDH18, PDGFC, PDLIM3, PLRG1, POU4F2, PPID, PRIMPOL, PRMT9, PRSS48, RAB33B, RAPGEF2, RBM46, RNF150, RNF175, RPS3A, RWDD4, RXFP1, SAP30, SCOC, SCRG1, SETD7, SFRP2, SH3D19, SH3RF1, SLC10A7, SLC25A4, SLC7A11, SMAD1, SMARCA5, SMIM31, SNX25, SORBS2, SPATA4, SPCS3, SPMIP2, SPOCK3, STOX2, TBC1D9, TDO2, TENM3, TIGD4, TKTL2, TLL1, TLR2, TLR3, TMA16, TMEM131L, TMEM144, TMEM154, TMEM184C, TMEM192, TRAPPC11, TRIM2, TRIM60, TRIM61, TRIML1, TRIML2, TTC29, UCP1, UFSP2, USP38, VEGFC, WDR17, WWC2, ZFP42, ZNF827

Column: DataSheet_2.csv--11q24_2
Genes (251): AASDHPPT, ABCG4, ACAD8, ACAT1, ACRV1, ADAMTS15, ADAMTS8, ALG9, ALKBH8, ANKK1, APLP2, APOA1, APOA4, APOA5, APOC3, ARCN1, ARHGAP20, ARHGAP32, ARHGEF12, ATM, ATP5MG, B3GAT1, BACE1, BARX2, BCL9L, BCO2, BLID, BSX, BTG4, BUD13, C11orf52, C11orf65, C11orf71, C11orf87, C1QTNF5, C2CD2L, CADM1, CARD16, CARD18, CASP1, CASP12, CASP4, CASP5, CBL, CCDC15, CD3D, CD3E, CD3G, CDON, CENATAC, CEP164, CFAP68, CHEK1, CLDN25, CLMP, CRTAM, CRYAB, CUL5, CWF19L2, CXCR5, DCPS, DCUN1D5, DDI1, DDX10, DDX25, DDX6, DIXDC1, DLAT, DPAGT1, DRC12, DRD2, DSCAML1, DYNC2H1, EI24, ELMOD1, ESAM, ETS1, EXPH5, FDX1, FDXACB1, FEZ1, FLI1, FOXR1, FOXRED1, FXYD2, FXYD6, FXYD6-FXYD2, FYRD1, GLB1L2, GLB1L3, GRAMD1B, GRIA4, GRIK4, GUCY1A2, H2AX, HEPACAM, HEPN1, HINFP, HMBS, HOATZ, HSPA8, HSPB2, HTR3A, HTR3B, HYLS1, HYOU1, IFT46, IGSF9B, IL10RA, IL18, JAM3, JAML, JHY, KBTBD3, KCNJ1, KCNJ5, KIRREL3, KMT2A, LAYN, MCAM, MPZL2, MPZL3, MSANTD2, MSANTD4, NCAM1, NCAPD3, NECTIN1, NFRKB, NHERF4, NKAPD1, NLRX1, NNMT, NPAT, NRGN, NTM, NXPE1, NXPE2, NXPE4, OAF, OPCML, OR10G4, OR10G7, OR10G8, OR10G9, OR10S1, OR4D5, OR6M1, OR6T1, OR6X1, OR8A1, OR8B12, OR8B2, OR8B3, OR8B4, OR8B8, OR8D1, OR8D2, OR8D4, OR8G1, OR8G5, PAFAH1B2, PANX3, PATE1, PATE2, PATE3, PATE4, PCSK7, PDGFD, PHLDB1, PIH1D2, PKNOX2, PLET1, POGLUT3, POU2AF1, POU2AF2, POU2AF3, POU2F3, PPP2R1B, PRDM10, PTS, PUS3, RAB39A, RBM7, RDX, REXO2, RNF214, RNF26, ROBO3, ROBO4, RPS25, RPUSD4, SC5D, SCN2B, SCN3B, SCN4B, SDHD, SIAE, SIDT2, SIK2, SIK3, SIRAL1, SLC35F2, SLC37A2, SLC37A4, SLN, SMIM35, SNX19, SORL1, SPA17, SPATA19, SRPRA, ST14, ST3GAL4, STT3A, TAGLN, TBCEL, TECTA, TEX12, THY1, THYN1, TIMM8B, TIRAP, TLCD5, TMEM218, TMEM225, TMEM25, TMEM45B, TMPRSS13, TMPRSS4, TMPRSS5, TP53AIP1, TRAPPC4, TREH, TRIM29, TTC12, TTC36, UBASH3B, UBE4A, UPK2, USP2, USP28, VPS11, VPS26B, VSIG2, VWA5A, ZBTB16, ZBTB44, ZC3H12C, ZNF202, ZPR1, ZW10

Column: DataSheet_2.csv--18q23
Genes (32): ADNP2, ATP9B, C18orf63, CBLN2, CD226, CNDP1, CNDP2, CTDP1, CYB5A, DIPK1C, DOK6, FBXO15, GALR1, HSBP1L1, KCNG2, MBP, NETO1, NFATC1, PARD6G, PTGR3, RBFA, RTTN, SALL3, SLC66A2, SMIM21, SOCS6, TIMM21, TSHZ1, TXNL4A, ZNF236, ZNF407, ZNF516

Column: DataSheet_2.csv--6q14_1
Genes (191): ADGRB3, AFG1L, AK9, AKIRIN2, AMD1, ANKRD6, ARMC2, ASCC3, ASF1A, ATG5, B3GAT2, BACH2, BCKDHB, BEND3, C6orf163, CALHM4, CALHM5, CALHM6, CASP8AP2, CCN6, CCNC, CD109, CD164, CD24, CDC40, CDC50A, CDK19, CEP162, CEP57L1, CEP85L, CFAP206, CGA, CGAS, CNR1, COL10A1, COL12A1, COL19A1, COL9A1, COQ3, COX7A2, CYB5R4, DCBLD1, DDO, DDX43, DOP1A, DPPA5, DSE, EEF1A1, ELOVL4, EPHA7, EYS, FAM135A, FAM162B, FAM184A, FAM229B, FAXC, FBXL4, FHL5, FIG4, FILIP1, FOXO3, FRK, FUT9, FYN, GABRR1, GABRR2, GJA10, GJB7, GOPC, GPR6, GPR63, GPRC6A, GRIK2, GTF3C6, HACE1, HDAC2, HMGN3, HS3ST5, HTR1B, HTR1E, IBTK, IMPG1, IRAK1BP1, KCNQ5, KHDC1, KHDC1L, KHDC3L, KLHL32, KPNA5, LAMA4, LCA5, LIN28B, LMBRD1, LYRM2, MAN1A1, MANEA, MAP3K7, MARCKS, MCHR2, MCM9, MDN1, ME1, MEI4, METTL24, MICAL1, MMS22L, MRAP2, MTO1, MTRES1, MYO6, NDUFAF4, NR2E1, NT5DC1, NT5E, NUS1, OGFRL1, OOEP, ORC3, OSTM1, PDSS2, PGM3, PHIP, PLN, PM20D2, PNISR, PNRC1, POPDC1, POPDC3, POU3F2, PPIL6, PRDM1, PRDM13, PREP, PRSS35, QRSL1, RARS2, REV3L, RFPL4B, RFX6, RIMS1, RIPPLY2, RNGTT, ROS1, RPF2, RRAGD, RSPH4A, RTN4IP1, RWDD1, RWDD2A, SCML4, SDHAF4, SEC63, SENP6, SESN1, SH3BGRL2, SIM1, SLC16A10, SLC17A5, SLC22A16, SLC35A1, SLC35F1, SLC60A2, SMAP1, SMIM8, SMPD2, SNAP91, SNX14, SNX3, SOBP, SPACA1, SRSF12, SYNCRIP, TBX18, TENT5A, TPBG, TRAF3IP2, TRAPPC3L, TSPYL1, TSPYL4, TSTD3P, TTK, TUBE1, UBE2J1, UBE3D, UFL1, USP45, VGLL2, WASF1, ZBTB24, ZNF292, ZUP1

Column: DataSheet_2.csv--10p11_21
Genes (155): A1CF, ABI1, ACBD5, ADO, AGAP4, AGAP6, AGAP9, ALOX5, ANK3, ANKRD26, ANKRD30A, ANKRD30BL, ANTXRL, ANXA8, ANXA8L1, APBB1IP, ARHGAP12, ARHGAP21, ARHGAP22, ARID5B, ARMC3, ASAH2, ASAH2B, BAMBI, BICC1, BMI1, BMS1, C10orf53, C10orf67, C10orf71, CABCOCO1, CCDC6, CCDC7, CCNY, CDK1, CHAT, CISD1, COMMD3, COMMD3-BMI1, CREM, CSGALNACT2, CSTF2T, CUL2, CXCL12, DEPP1, DKK1, DNAJC1, DRGX, EBLN1, EGR2, ENKUR, EPC1, ERCC6, FAM13C, FAM170B, FAM25C, FAM25G, FRMPD2, FXYD4, FZD8, GAD2, GDF10, GDF2, GJD4, GPR158, GPRIN2, HNRNPF, IPMK, ITGB1, JCAD, JMJD1C, KIAA1217, KIF5B, LRRC18, LYZL1, LYZL2, MAP3K8, MAPK8, MASTL, MBL2, MKX, MLLT10, MPP7, MRLN, MSMB, MSRB2, MTPAP, MYO3A, NCOA4, NEBL, NPY4R, NPY4R2, NRBF2, NRP1, ODAD2, OGDHL, OR13A1, OTUD1, PARD3, PARG, PCDH15, PDSS1, PGBD3, PHYHIPL, PIP4K2A, PLXDC2, PRKG1, PRTFDC1, PTCHD3, PTF1A, PTPN20, RAB18, RASGEF1A, RASSF4, RBP3, REEP3, RET, RHOBTB1, RTKN2, SGMS1, SKIDA1, SLC16A9, SLC18A3, SPAG6, SVIL, SYT15, TFAM, THNSL1, TIMM23, TIMM23B, TMEM26, TMEM273, TMEM72, UBE2D1, VSTM4, WAC, WASHC2C, WDFY4, YME1L1, ZEB1, ZFAND4, ZNF22, ZNF239, ZNF248, ZNF25, ZNF32, ZNF33A, ZNF33B, ZNF365, ZNF37A, ZNF438, ZNF485, ZNF487, ZNF488, ZWINT

Column: DataSheet_2.csv--13q21_1
Genes (162): AKAP11, ALG11, ALG5, ALOX5AP, ARL11, ATP7B, ATP8A2, B3GLCT, BRCA2, C13orf42, CAB39L, CBY2, CCDC122, CCDC169, CCDC169-SOHLH2, CCDC70, CCNA1, CDADC1, CDK8, CDX2, CKAP2, CNMD, COG3, COG6, CPB2, CSNK1A1L, CYSLTR2, DCLK1, DGKH, DHRS12, DIAPH3, DLEU7, DNAJC15, EBPL, ELF1, ENOX1, EPSTI1, ERICH6B, ESD, EXOSC8, FAM124A, FAM216B, FLT1, FLT3, FNDC3A, FOXO1, FREM2, FRY, GPALPP1, GPR12, GSX1, GTF2F2, GTF3A, HMGB1, HNRNPA1L2, HSPH1, HTR2A, INTS6, ITM2B, KATNAL1, KBTBD6, KBTBD7, KCNRG, KCTD4, KL, KPNA3, LACC1, LCP1, LHFPL6, LNX2, LPAR6, LRCH1, LRRC63, MAB21L1, MED4, MEDAG, MLNR, MRPS31, MTIF3, MTRF1, MTUS2, N4BP2L1, N4BP2L2, NAA16, NBEA, NEK3, NEK5, NHLRC3, NUDT15, NUFIP1, OLFM4, PAN3, PCDH17, PCDH20, PCDH8, PCDH9, PDS5B, PDX1, PHF11, POLR1D, POMP, POSTN, PROSER1, PRR20A, PRR20B, PRR20C, PRR20D, RASL11A, RB1, RCBTB1, RCBTB2, RFC3, RFXAP, RGCC, RNASEH2B, RNF6, RPL21, RUBCNL, RXFP2, SERP2, SERPINE3, SERTM1, SETDB2, SETDB2-PHF11, SHISA2, SIAH3, SLC25A15, SLC25A30, SLC46A3, SLC7A1, SMAD9, SMIM2, SOHLH2, SPART, SPRYD7, STARD13, STOML3, SUCLA2, SUGT1, SUPT20H, TDRD3, TEX26, THSD1, TMEM272, TNFSF11, TPT1, TRIM13, TRPC4, TSC22D1, UBL3, UFM1, URAD, USP12, USPL1, UTP14C, VPS36, VWA8, WASF3, WBP4, WDFY2, ZAR1L, ZC3H13

Column: DataSheet_2.csv--4q28_2
Genes (726): AADAT, AASDH, ABCE1, ABCG2, ABHD18, ABLIM2, ABRAXAS1, ACOX3, ACSL1, ADAD1, ADAM29, ADAMTS3, ADD1, ADGRA3, ADGRL3, ADH1A, ADH1B, ADH1C, ADH4, ADH5, ADH6, ADH7, ADRA2C, AFAP1, AFF1, AFG2A, AFM, AFP, AGA, AIMP1, ALB, ALPK1, AMBN, AMTN, ANAPC10, ANAPC4, ANK2, ANKRD17, ANKRD37, ANKRD50, ANTXR2, ANXA10, ANXA3, ANXA5, AP1AR, APBB2, APELA, ARAP2, AREG, ARFIP1, ARHGAP10, ARHGAP24, ARHGEF38, ARL9, ARLN, ARSJ, ART3, ASB5, ASIC5, ASPNAT, ATOH1, ATP10D, ATP5ME, ATP8A1, BANK1, BBS12, BBS7, BDH2, BEND4, BLOC1S4, BLTP1, BMP2K, BMP3, BMPR1B, BOD1L1, BST1, BTC, C1QTNF7, C4orf17, C4orf33, C4orf36, C4orf46, C4orf51, CABS1, CAMK2D, CASP3, CASP6, CBR4, CC2D2A, CCDC110, CCDC149, CCDC158, CCKAR, CCNA2, CCNG2, CCNI, CCSER1, CD38, CDKL2, CDKN2AIP, CDS1, CENPC, CENPE, CENPU, CEP135, CEP44, CFAP184, CFAP299, CFAP96, CFAP97, CFAP99, CFI, CHIC2, CHRNA9, CISD2, CLCN3, CLDN22, CLDN24, CLGN, CLNK, CLOCK, CLRN2, CNGA1, CNOT6L, COL25A1, COMMD8, COPS4, COQ2, CORIN, COX18, COX7B2, CPE, CPEB2, CPLX1, CPZ, CRACD, CRMP1, CSN1S1, CSN2, CSN3, CTBP1, CTSO, CWH43, CXCL1, CXCL10, CXCL11, CXCL13, CXCL2, CXCL3, CXCL5, CXCL6, CXCL8, CXCL9, CXXC4, CYP2U1, CYP4V2, CYTL1, DAPP1, DCAF16, DCAF4L1, DCHS2, DCK, DCLK2, DCTD, DCUN1D4, DDIT4L, DDX60, DDX60L, DEFB131A, DGKQ, DHX15, DKK2, DMP1, DNAJB14, DOK7, DRD5, DSPP, DTHD1, DUX4, EDNRA, EGF, EIF4E, ELF2, ELMOD2, ELOVL6, EMCN, ENAM, ENOPH1, ENPEP, ENPP6, EPGN, EPHA5, EREG, ERVMER34-1, ETFDH, ETNPPL, EVC, EVC2, EXOC1, EXOSC9, F11, FABP2, FAM114A1, FAM13A, FAM149A, FAM184B, FAM193A, FAM241A, FAM47E, FAM47E-STBD1, FAM53A, FAT1, FAT4, FBXL5, FBXO8, FBXW7, FDCSP, FGA, FGB, FGF2, FGF5, FGFBP1, FGFBP2, FGFR3, FGFRL1, FGG, FHDC1, FHIP1A, FIP1L1, FNIP2, FRAS1, FREM3, FRG1, FRG2, FRYL, FSTL5, G3BP2, GAB1, GABRA2, GABRA4, GABRB1, GABRG1, GAK, GALNT7, GALNTL6, GAR1, GASK1B, GATB, GBA3, GC, GIMD1, GK2, GK3, GLRA3, GLRB, GNPDA2, GNRHR, GPAT3, GPM6A, GPR78, GPRIN3, GRIA2, GRID2, GRK4, GRPEL1, GRSF1, GRXCR1, GSTCD, GSX2, GUCY1A1, GUCY1B1, GUF1, GYPA, GYPB, GYPE, H2AZ1, HADH, HAND2, HAUS3, HELQ, HELT, HERC3, HERC5, HERC6, HGFAC, HHIP, HMGB2, HMX1, HNRNPD, HNRNPDL, HOPX, HPF1, HPGD, HPGDS, HPSE, HS3ST1, HSD17B11, HSD17B13, HSPA4L, HTN1, HTN3, HTRA3, HTT, IBSP, IDUA, IGFBP7, IL15, IL2, IL21, ING2, INPP4B, INTS12, INTU, IRF2, JADE1, JAKMIP1, JCHAIN, KCNIP4, KCTD8, KDR, KIAA0232, KIT, KLB, KLF3, KLHL2, KLHL5, KLHL8, KLKB1, LAMTOR3, LAP3, LARP1B, LARP7, LCORL, LDB2, LEF1, LETM1, LGI2, LIAS, LIMCH1, LIN54, LNX1, LRAT, LRBA, LRIT3, LRP2BP, LRPAP1, LRRC66, LSM6, LYAR, MAB21L2, MAD2L1, MAEA, MAML3, MAN2B2, MANBA, MAP9, MAPK10, MCUB, MED28, MEPE, METAP1, METTL14, MFAP3L, MFSD8, MGARP, MGAT4D, MGST2, MMAA, MMRN1, MND1, MOB1B, MRFAP1, MRFAP1L1, MRPL1, MRPS18C, MSANTD1, MSMO1, MSX1, MTHFD2L, MTNR1A, MTTP, MUC7, MXD4, MYL5, MYOZ2, N4BP2, NAA11, NAA15, NAAA, NAF1, NAP1L5, NCAPG, NDNF, NDST3, NDST4, NDUFC1, NEIL3, NEK1, NELFA, NEUROG2, NFKB1, NFXL1, NICOL1, NIPAL1, NKX1-1, NKX3-2, NKX6-1, NMU, NOA1, NOAZFP, NOCT, NOP14, NPFFR2, NPNT, NPY1R, NPY2R, NPY5R, NR3C2, NSD2, NSG1, NSUN7, NUDT6, NUDT9, NUP54, NWD2, OCIAD1, OCIAD2, ODAM, ODAPH, OPRPN, OSTC, OTOP1, OTUD4, PABPC4L, PACRGL, PAICS, PALLD, PAPSS1, PAQR3, PARM1, PCDH10, PCDH18, PCDH7, PCGF3, PDCL2, PDE5A, PDE6B, PDGFC, PDGFRA, PDHA2, PDLIM3, PDLIM5, PDS5A, PF4, PF4V1, PGCKA1, PGM2, PGRMC2, PHOX2B, PI4K2B, PIGG, PIGY, PITX2, PKD2, PLA2G12A, PLAC8, PLK4, PLRG1, POLN, POLR2B, POU4F2, PPA2, PPARGC1A, PPAT, PPBP, PPEF2, PPID, PPM1K, PPP2R2C, PPP3CA, PRDM5, PRDM8, PRIMPOL, PRKG2, PRMT9, PROM1, PRR27, PRSS12, PRSS48, PSAPL1, PTPN13, PTTG2, QDPR, QRFPR, RAB28, RAB33B, RAP1GDS1, RAPGEF2, RASGEF1B, RASL11B, RASSF6, RBM46, RBM47, RBPJ, RCHY1, RELL1, REST, RFC1, RGS12, RHOH, RNF150, RNF175, RNF212, RNF4, RPL34, RPL9, RPS3A, RRH, RUFY3, RWDD4, RXFP1, S100P, SAP30, SCARB2, SCD5, SCFD2, SCLT1, SCOC, SCRG1, SDAD1, SEC24B, SEC24D, SEC31A, SEL1L3, SEPSECS, SETD7, SFRP2, SGCB, SGMS2, SH3BP2, SH3D19, SH3RF1, SH3TC1, SHISA3, SHROOM3, SLAIN2, SLBP, SLC10A4, SLC10A6, SLC10A7, SLC25A31, SLC25A4, SLC26A1, SLC2A9, SLC30A9, SLC34A2, SLC39A8, SLC49A3, SLC4A4, SLC75A1, SLC7A11, SLC9B1, SLC9B2, SLIT2, SMAD1, SMARCA5, SMARCAD1, SMIM14, SMIM20, SMIM31, SMIM43, SMR3A, SMR3B, SNCA, SNX25, SOD3, SORBS2, SORCS2, SOWAHB, SPARCL1, SPATA18, SPATA4, SPCS3, SPINK2, SPMAP2L, SPMIP2, SPOCK3, SPON2, SPP1, SPRY1, SRD5A3, SRP72, STAP1, STATH, STBD1, STIM2, STK32B, STOX2, STPG2, STX18, SULT1B1, SULT1E1, SYNPO2, TACC3, TACR3, TADA2B, TAPT1, TBC1D1, TBC1D14, TBC1D19, TBC1D9, TBCK, TDO2, TEC, TECRL, TENM3, TET2, THAP6, THAP9, TIFA, TIGD2, TIGD4, TKTL2, TLL1, TLR1, TLR10, TLR2, TLR3, TLR6, TMA16, TMEM128, TMEM129, TMEM131L, TMEM144, TMEM150C, TMEM154, TMEM156, TMEM165, TMEM175, TMEM184C, TMEM192, TMEM33, TMPRSS11A, TMPRSS11B, TMPRSS11D, TMPRSS11E, TMPRSS11F, TNIP2, TNIP3, TRAM1L1, TRAPPC11, TRIM2, TRIM60, TRIM61, TRIML1, TRIML2, TRMT10A, TRMT44, TRPC3, TSPAN5, TTC29, TXK, UBA6, UBE2D3, UBE2K, UCHL1, UCP1, UFSP2, UGDH, UGT2A1, UGT2A2, UGT2A3, UGT2B10, UGT2B11, UGT2B15, UGT2B17, UGT2B28, UGT2B4, UGT2B7, UGT8, UNC5C, USO1, USP17L10, USP17L11, USP17L12, USP17L13, USP17L15, USP17L17, USP17L18, USP17L19, USP17L20, USP17L24, USP17L25, USP17L26, USP17L27, USP17L28, USP17L29, USP17L30, USP38, USP46, USP53, UTP3, UVSSA, VEGFC, WDFY3, WDR1, WDR17, WDR19, WFS1, WWC2, YIPF7, YTHDC1, ZAR1, ZBED11, ZBTB49, ZCCHC4, ZFP42, ZFYVE28, ZGRF1, ZNF141, ZNF518B, ZNF595, ZNF718, ZNF721, ZNF732, ZNF827

Column: DataSheet_3.csv--1q32_1
Caption: amplification and deletion regions on chromosomes were identified and decoded using GISTIC 2.0 ( **Supplementary Table 3**)  Recurrently amplification and deletion regions in the three subtypes calculated by GISTIC2.0  Click here for additional data file
Genes (21): ATP2B4, CNTN2, DSTYK, ETNK2, GOLT1A, KISS1, LAX1, LRRN2, MDM4, NFASC, PIK3C2B, PLEKHA6, PPP1R15B, RBBP5, REN, SNRPE, SOX13, TMCC2, TMEM81, ZBED6, ZC3H11A

Column: DataSheet_3.csv--3q26_33
Genes (5): GNB4, KCNMB3, MFN1, PIK3CA, ZNF639

Column: DataSheet_3.csv--3q26_2
Genes (14): ACTRT3, CLDN11, GPR160, LRRC31, LRRC34, LRRIQ4, MECOM, MYNN, PHC3, PRKCI, SAMD7, SEC62, SKIL, SLC7A14

Column: DataSheet_3.csv--5q35_1
Genes (249): ABLIM3, ADAM19, ADAMTS2, ADRA1B, ADRB2, AFAP1L1, ANXA6, ARHGEF37, ARL10, ARSI, ATOX1, ATP10B, ATP6V0E1, B4GALT7, BNIP1, BOD1, BTNL3, BTNL8, BTNL9, C1QTNF2, C5orf46, C5orf47, C5orf52, C5orf58, CAMK2A, CANX, CBY3, CCDC69, CCNG1, CCNJL, CD74, CDHR2, CDX1, CLINT1, CLK4, CLTB, CNOT6, CNOT8, COL23A1, CPEB4, CPLX2, CREBRF, CSF1R, CSNK1A1, CYFIP2, DBN1, DCTN4, DDX41, DOCK2, DOK3, DPYSL3, DRD1, DUSP1, EBF1, EFCAB9, EIF4E1B, ERGIC1, F12, FABP6, FAF2, FAM114A2, FAM153A, FAM193B, FAT2, FAXDC2, FBLL1, FBXO38, FBXW11, FGF18, FGFR4, FLT4, FNDC9, FOXI1, G3BP1, GABRA1, GABRA6, GABRB2, GABRG2, GABRP, GALNT10, GARIN3, GEMIN5, GFPT2, GLRA1, GM2A, GMCL2, GPR151, GPRIN1, GPX3, GRIA1, GRK6, GRM6, GRPEL2, GRXCR2, HAND1, HAVCR1, HAVCR2, HIGD2A, HK3, HMGXB3, HMMR, HNRNPAB, HNRNPH1, HRH2, HTR4, IL12B, IL17B, INSYN2B, IRGM, ITK, JAKMIP2, KCNIP1, KCNMB1, KIAA1191, KIF4B, LARP1, LARS1, LCP2, LMAN2, LSM11, LTC4S, MAML1, MAPK9, MAT2B, MED7, MFAP3, MGAT1, MGAT4B, MRNIP, MRPL22, MSX2, MXD3, MYOZ3, N4BP3, NDST1, NEURL1B, NHP2, NIPAL4, NKX2-5, NMUR2, NOP16, NPM1, NSD1, NSG2, NUDCD2, OR2V1, OR2V2, OR2Y1, OR4F16, OR4F29, PANK3, PCYOX1L, PDE6A, PDGFRB, PDLIM7, PFN3, PHYKPL, PLAC8L1, POU4F3, PPARGC1B, PPP1R2B, PPP2R2B, PRELID1, PRELID2, PROP1, PRR7, PTTG1, PWWP2A, RAB24, RACK1, RANBP17, RARS1, RASGEF1C, RBM22, RBM27, RGS14, RMND5B, RNF130, RNF145, RNF44, RPL26L1, RPS14, RUFY1, SAP30L, SCGB3A1, SCGB3A2, SFXN1, SGCD, SH3PXD2B, SH3RF2, SH3TC2, SIMC1, SLC26A2, SLC34A1, SLC36A1, SLC36A2, SLC36A3, SLC6A7, SLIT3, SLU7, SMIM23, SMIM3, SNCB, SOX30, SPARC, SPDL1, SPINK1, SPINK13, SPINK14, SPINK5, SPINK6, SPINK7, SPINK9, SQSTM1, STC2, STK10, STK32A, SYNPO, TBC1D9B, TCERG1, TCOF1, TENM2, THG1L, THOC3, TIGD6, TIMD4, TLX3, TMED9, TNIP1, TRIM41, TRIM52, TRIM7, TSPAN17, TTC1, UBLCP1, UBTD2, UIMC1, UNC5A, WWC1, ZBED8, ZFP2, ZFP62, ZNF300, ZNF346, ZNF354A, ZNF354B, ZNF354C, ZNF454, ZNF879

Column: DataSheet_3.csv--5q31_3
Genes (367): ABLIM3, ADAM19, ADAMTS2, ADRA1B, ADRB2, AFAP1L1, ANKHD1, ANKHD1-EIF4EBP3, ANXA6, APBB3, ARAP3, ARHGAP26, ARHGEF37, ARL10, ARSI, ATOX1, ATP10B, ATP6V0E1, B4GALT7, BNIP1, BOD1, BTNL3, BTNL8, BTNL9, C1QTNF2, C5orf46, C5orf47, C5orf52, C5orf58, CAMK2A, CANX, CBY3, CCDC69, CCNG1, CCNJL, CD14, CD74, CDC25C, CDHR2, CDX1, CLINT1, CLK4, CLTB, CNOT6, CNOT8, COL23A1, CPEB4, CPLX2, CREBRF, CSF1R, CSNK1A1, CTNNA1, CXXC5, CYFIP2, CYSTM1, DBN1, DCTN4, DDX41, DELE1, DIAPH1, DNAJC18, DND1, DOCK2, DOK3, DPYSL3, DRD1, DUSP1, EBF1, ECSCR, EFCAB9, EGR1, EIF4E1B, EIF4EBP3, ERGIC1, ETF1, F12, FABP6, FAF2, FAM114A2, FAM153A, FAM193B, FAM53C, FAT2, FAXDC2, FBLL1, FBXO38, FBXW11, FCHSD1, FGF1, FGF18, FGFR4, FLT4, FNDC9, FOXI1, G3BP1, GABRA1, GABRA6, GABRB2, GABRG2, GABRP, GALNT10, GARIN3, GEMIN5, GFPT2, GFRA3, GLRA1, GM2A, GMCL2, GNPDA1, GPR151, GPRIN1, GPX3, GRIA1, GRK6, GRM6, GRPEL2, GRXCR2, HAND1, HARS1, HARS2, HAVCR1, HAVCR2, HBEGF, HDAC3, HIGD2A, HK3, HMGXB3, HMHB1, HMMR, HNRNPAB, HNRNPH1, HRH2, HSPA9, HTR4, IGIP, IK, IL12B, IL17B, INSYN2B, IRGM, ITK, JAKMIP2, KCNIP1, KCNMB1, KCTD16, KDM3B, KIAA1191, KIF4B, LARP1, LARS1, LCP2, LMAN2, LRRTM2, LSM11, LTC4S, MAML1, MAPK9, MAT2B, MATR3, MED7, MFAP3, MGAT1, MGAT4B, MRNIP, MRPL22, MSX2, MXD3, MYOZ3, MZB1, N4BP3, NDFIP1, NDST1, NDUFA2, NEURL1B, NHP2, NIPAL4, NKX2-5, NMUR2, NOP16, NPM1, NR3C1, NRG2, NSD1, NSG2, NUDCD2, OR2V1, OR2V2, OR2Y1, OR4F16, OR4F29, PAIP2, PANK3, PCDH1, PCDH12, PCDHA1, PCDHA10, PCDHA11, PCDHA12, PCDHA13, PCDHA2, PCDHA3, PCDHA4, PCDHA5, PCDHA6, PCDHA7, PCDHA8, PCDHA9, PCDHAC1, PCDHAC2, PCDHB1, PCDHB10, PCDHB11, PCDHB12, PCDHB13, PCDHB14, PCDHB15, PCDHB16, PCDHB2, PCDHB3, PCDHB4, PCDHB5, PCDHB6, PCDHB7, PCDHB8, PCDHB9, PCDHGA1, PCDHGA10, PCDHGA11, PCDHGA12, PCDHGA2, PCDHGA3, PCDHGA4, PCDHGA5, PCDHGA6, PCDHGA7, PCDHGA8, PCDHGA9, PCDHGB1, PCDHGB2, PCDHGB3, PCDHGB4, PCDHGB5, PCDHGB6, PCDHGB7, PCDHGC3, PCDHGC4, PCDHGC5, PCYOX1L, PDE6A, PDGFRB, PDLIM7, PFDN1, PFN3, PHYKPL, PLAC8L1, POU4F3, PPARGC1B, PPP1R2B, PPP2R2B, PRELID1, PRELID2, PROB1, PROP1, PRR7, PSD2, PTTG1, PURA, PWWP2A, RAB24, RACK1, RANBP17, RARS1, RASGEF1C, RBM22, RBM27, REEP2, RELL2, RGS14, RMND5B, RNF130, RNF14, RNF145, RNF44, RPL26L1, RPS14, RUFY1, SAP30L, SCGB3A1, SCGB3A2, SFXN1, SGCD, SH3PXD2B, SH3RF2, SH3TC2, SIL1, SIMC1, SLC23A1, SLC25A2, SLC26A2, SLC34A1, SLC35A4, SLC36A1, SLC36A2, SLC36A3, SLC4A9, SLC6A7, SLIT3, SLU7, SMIM23, SMIM3, SNCB, SOX30, SPARC, SPATA24, SPDL1, SPINK1, SPINK13, SPINK14, SPINK5, SPINK6, SPINK7, SPINK9, SPRY4, SQSTM1, SRA1, STC2, STING1, STK10, STK32A, SYNPO, TAF7, TBC1D9B, TCERG1, TCOF1, TENM2, THG1L, THOC3, TIGD6, TIMD4, TLX3, TMCO6, TMED9, TNIP1, TRIM41, TRIM52, TRIM7, TSPAN17, TTC1, UBE2D2, UBLCP1, UBTD2, UIMC1, UNC5A, WDR55, WWC1, YIPF5, ZBED8, ZFP2, ZFP62, ZMAT2, ZNF300, ZNF346, ZNF354A, ZNF354B, ZNF354C, ZNF454, ZNF879

Column: DataSheet_3.csv--6p21_1
Genes (6): FRS3, PGC, PRICKLE4, TFEB, TOMM6, USP49

Column: DataSheet_3.csv--6p21_1_1
Genes (16): BICRAL, CNPY3, CNPY3-GNMT, CUL7, GNMT, KLHDC3, MEA1, PEX39, PEX6, PPP2R5D, PRPH2, PTCRA, RPL7L1, RRP36, TBCC, UBR2

Column: DataSheet_3.csv--8q23_3
Genes (167): AARD, ADCK5, ADCY8, ADGRB1, AGO2, ANXA13, ARC, ARHGAP39, ASAP1, ATAD2, BOP1, C8orf33, C8orf76, C8orf82, CATSPERQ, CCDC166, CCN4, CHRAC1, COL14A1, COL22A1, COLEC10, COMMD5, CPSF1, CSMD3, CYC1, CYP11B1, CYP11B2, CYRIB, DENND3, DEPTOR, DERL1, DGAT1, DNAAF11, DSCC1, EEF1D, EFR3A, EIF3H, ENPP2, EPPK1, EXOSC4, EXT1, FAM135B, FAM91A1, FBXL6, FBXO32, FER1L6, FOXH1, GFUS, GLI4, GML, GPAA1, GPIHBP1, GPR20, GPT, GRINA, GSDMC, GSDMD, HAS2, HGH1, HHLA1, HSF1, IQANK1, JRK, KCNK9, KCNQ3, KHDRBS3, KIFC2, KLHL38, LRATD2, LRRC14, LRRC24, LY6D, LY6E, LY6H, LY6K, LYNX1, LYPD2, MAF1, MAFA, MAL2, MAPK15, MED30, MROH1, MROH5, MROH6, MRPL13, MTBP, MTSS1, MYC, NAPRT, NDRG1, NDUFB9, NRBP2, NSMCE2, NTAQ1, OC90, OPLAH, PARP10, PHF20L1, PLEC, POU5F1B, PPP1R16A, PSCA, PTK2, PTP4A3, PUF60, PYCR3, RAD21, RECQL4, RHPN1, RNF139, RPL8, SACK1A, SACK1H, SAMD12, SCRIB, SCRT1, SCX, SHARPIN, SLA, SLC30A8, SLC33A2, SLC39A4, SLC45A4, SLC52A2, SLURP1, SNTB1, SPATC1, SQLE, ST3GAL1, TAF2, TATDN1, TBC1D31, TG, THEM6, TIGD5, TMEM65, TMEM71, TNFRSF11B, TONSL, TOP1MT, TRAPPC9, TRIB1, TRPS1, TSNARE1, TYW2, UTP23, VPS28, WASHC5, WDR97, ZC3H3, ZFAT, ZFP41, ZFTRAF1, ZHX1, ZHX1-C8orf76, ZHX2, ZNF16, ZNF250, ZNF251, ZNF34, ZNF517, ZNF572, ZNF623, ZNF696, ZNF7, ZNF707

Column: DataSheet_3.csv--15q26_1
Genes (20): ANPEP, AP3S2, ARPIN, ARPIN-AP3S2, CIB1, GDPGP1, IDH2, IQGAP1, KIF7, MESP1, MESP2, NGRN, PEX11A, PLIN1, SEMA4B, TICRR, TTLL13, WDR93, ZNF710, ZNF774

Column: DataSheet_3.csv--17q12
Genes (12): DDX52, HNF1B, SYNRG, TBC1D3, TBC1D3C, TBC1D3E, TBC1D3F, TBC1D3G, TBC1D3H, TBC1D3I, TBC1D3K, TBC1D3L

Column: DataSheet_3.csv--17q25_1
Genes (277): AANAT, ABCA10, ABCA5, ABCA6, ABCA8, ABCA9, ACE, ACOX1, ACTG1, AFMID, ALYREF, AMZ2, ANAPC11, APOH, APPBP2, ARHGDIA, ARL16, ARMC7, ARSG, ASPSCR1, ATP5PD, AXIN2, BAHCC1, BAIAP2, BCAS3, BIRC5, BPTF, BRIP1, BTBD17, C17orf58, C1QTNF1, CA4, CACNG1, CACNG4, CACNG5, CANT1, CARD14, CASKIN2, CBX2, CBX4, CBX8, CCDC137, CCDC40, CCDC47, CCDC57, CD300A, CD300C, CD300E, CD300LB, CD300LD, CD300LF, CD7, CD79B, CDC42EP4, CDK3, CDR2L, CENPX, CEP112, CEP131, CEP295NL, CEP95, CHCT1, CHMP6, COG1, CPSF4L, CSH1, CSH2, CSHL1, CSNK1D, CYB561, CYBC1, CYGB, CYTH1, DCAF7, DCXR, DDX42, DDX5, DNAH17, DNAI2, DUS1L, EFCAB3, EIF4A3, ENDOV, ENGASE, ENPP7, ERLN, ERN1, EVPL, EXOC7, FAAP100, FADS6, FAM20A, FASN, FBF1, FDXR, FN3K, FN3KRP, FOXJ1, FOXK2, FSCN2, FTSJ3, GAA, GALK1, GALR2, GCGR, GGA3, GH1, GH2, GNA13, GPR142, GPRC5C, GPS1, GRB2, GRIN2C, H3-3B, HEATR6, HELZ, HEXD, HGS, HID1, ICAM2, IL40, INTS2, ITGB4, JMJD6, JPT1, KCNH6, KCNJ16, KCNJ2, KCTD2, KIF19, KPNA2, LGALS3BP, LIMD2, LLGL2, LMTK1, LRRC37A3, LRRC45, MAFG, MAP2K6, MAP3K3, MCRIP1, MED13, METRNL, METTL23, METTL2A, MFSD11, MGAT5B, MIF4GD, MILR1, MRC2, MRPL12, MRPL38, MRPL58, MRPS7, MTNAP1, MXRA7, MYADML2, MYO15B, NACA2, NARF, NAT9, NDUFAF8, NHERF1, NOL11, NOTUM, NPB, NPLOC4, NPTX1, NT5C, NUP85, OGFOD3, OTOP2, OTOP3, OXLD1, P4HB, PCYT2, PDE6G, PECAM1, PGS1, PITPNC1, POLG2, PPM1D, PPP1R27, PRCD, PRKAR1A, PRKCA, PRPSAP1, PRR29, PSMC5, PSMD12, PVALEF, PYCR1, QRICH2, QTGAL, RAB37, RAB40B, RAC3, RBFOX3, RECQL5, RFNG, RGS9, RHBDF2, RNF157, RNF213, RNFT1, RPL38, RPS6KB1, RPTOR, SAP30BP, SCN4A, SDK2, SEC14L1, SECTM1, SGSH, SIRT7, SLC16A3, SLC16A5, SLC16A6, SLC25A10, SLC25A19, SLC26A11, SLC38A10, SLC38A12, SLC39A11, SMARCD2, SMIM5, SMURF2, SOCS3, SOX9, SPHK1, SRP68, SRSF2, SSTR2, ST6GALNAC1, ST6GALNAC2, STRADA, SUMO2, SYNGR2, TACO1, TANC2, TBC1D16, TBCD, TBX2, TBX4, TEN1, TEPSIN, TEX19, TEX2, TIMP2, TK1, TLK2, TMC6, TMC8, TMEM235, TMEM94, TNRC6C, TRIM47, TRIM65, TSEN54, TSPAN10, TTYH2, TUBD1, UBALD2, UBE2O, UNC13D, UNK, USH1G, USP32, USP36, UTS2R, VCF1, WBP2, WDR45B, WIPI1, ZACN, ZNF750
